Paper: PMC6094490
Source: Rummagene, which extracts columns of genes from supplementary tables. Genes are given as human symbols even where the study used another organism, and not in the table's order.

Column: main.nxml--PRRs
Caption: expressed in odontoblasts from humans and rodents, including mouse [22] and rat [18], [23] (**Table 2**)  PRRs in odontoblastsTLRTLR2MouseTLR3TLR4TLR5TLR6TLR7TLR8TLR9RatTLR10NLR
Genes (9): TLR10 TLR2 TLR3 TLR4 TLR5 TLR6 TLR7 TLR8 TLR9
